Paper: PMC7770336
Source: Rummagene, which extracts columns of genes from supplementary tables. Genes are given as human symbols even where the study used another organism, and not in the table's order.

Column: NIHMS1630633-supplement-mmc1.docx-2-Protein; NIHMS1630633-supplement-mmc1.docx-7-Protein
Caption: Transplant Community and arrested in an ice-cold cardioplegic solution upon excision from the donor (**Supplemental Table 1**)
Genes (20): SRC, RAMP3, PDE4D, RGS6, TADA2B, GNAI2, CAV1, ANK1, TADA2A, ADRB1, ACHE, MLC1, VIP, TPM1, ANK3, ANK2, PDE4B, ADRB3, RGS2, ADRB2

Column: NIHMS1630633-supplement-mmc1.docx-3-Protein; NIHMS1630633-supplement-mmc1.docx-8-Protein
Caption: Transplant Community and arrested in an ice-cold cardioplegic solution upon excision from the donor (**Supplemental Table 1**)
Genes (36): NPY, GFRA3, NRP2, GATA2, SEMA3C, ERBB2, SOX10, FZD3, SOX11, GDNF, NTM, NPPA, GBX2, SEMA3A, NEFM, DDC, NGF, TH, NRP1, NTRK1, TBX1, UCHL1, CHAT, CTNNB1, NAV2, NF1, PHOX2B, HAND2, GFRA2, GATA3, PHOX2A, SEMA3F, VCAM1, NPPB, NOS1, PLXNA4

Column: NIHMS1630633-supplement-mmc1.docx-4-Protein; NIHMS1630633-supplement-mmc1.docx-9-Protein
Caption: Transplant Community and arrested in an ice-cold cardioplegic solution upon excision from the donor (**Supplemental Table 1**)
Genes (24): BMP2, TBX18, SMAD1, SOX8, PITX2, DLL1, NODAL, REC114, SMOC2, TBX3, BMP4, WNT1, TBX5, CPNE5, IGFBP5, VWF, BMP1, FGFR1, TBX20, SMAD6, SHOX2, ISL1, LBH, SMAD9

Column: NIHMS1630633-supplement-mmc1.docx-6-Gene_Name
Caption: Transplant Community and arrested in an ice-cold cardioplegic solution upon excision from the donor (**Supplemental Table 1**)
Genes (71): CACNA2D2, KCNJ3, CACNA1A, KCNN1, KCNQ1, SCN10A, KCNE4, KCNJ11, KCND3, ATP2A2, ITPR2, SCN4B, SCN9A, CACNB2, RYR2, CALM1, SCN2B, KCNN3, SCN4A, CACNB1, KCNK2, CALM3, HCN2, SCN3B, KCNB1, KCNIP2, KCNK5, KCNK1, SCN7A, CACNA1H, SCN8A, CACNA1C, CACNA2D1, CACNA1G, SCN11A, GJA5, KCNA5, HCN4, CACNA1D, CASQ2, KCNJ8, KCND1, KCNJ5, RYR3, CACNA2D3, ITPR3, SCN2A, PLN, KCNH2, CACNB3, HCN3, SCN1B, KCNA2, GJD3, HCN1, KCNK3, KCNK6, KCNA4, ITPR1, SCN3A, CACNG4, KCNA3, GJA1, SCN5A, KCNJ12, KCNJ14, KCNN4, KCNN2, KCNJ2, SCN1A, CACNG7

Column: NIHMS1630633-supplement-mmc1.docx-7-Gene_Name
Caption: Transplant Community and arrested in an ice-cold cardioplegic solution upon excision from the donor (**Supplemental Table 1**)
Genes (38): CHRNA2, CHRNA4, ADRA1D, CHRNB4, CHGA, PDE4B, CHRM1, VIP, ADRB1, RGS2, ADRB2, ANK3, RAMP3, CHRM2, ADRA2B, ADRA2C, MYL1, CHRM3, ADRA1B, CAV1, CHRNA7, SRC, TNNC1, GNAI2, ADRA2A, ADRA1A, CHRNB2, CHRNE, AKAP13, MYH6, ATP2B4, PDE4D, TPM1, ANK2, RGS6, ADRB3, MYL2, ANK1

Column: NIHMS1630633-supplement-mmc1.docx-8-Gene_Name
Caption: Transplant Community and arrested in an ice-cold cardioplegic solution upon excision from the donor (**Supplemental Table 1**)
Genes (42): NTRK1, FZD3, GFRA2, SEMA3F, NPPB, GDNF, NRP2, TFAP2A, VSNL1, NOS1, CADPS, PLXNA4, NPY, NPPA, GFRA3, CHAT, UCHL1, GATA3, GATA2, VCAM1, NRP1, NGF, PHOX2B, SEMA3C, ERBB2, NTM, PHOX2A, TP63, NF1, SEMA3A, SOX10, HAND2, GBX2, CTNNB1, TFAP2B, DBH, NAV2, TH, SOX11, DDC, NEFM, TBX1

Column: NIHMS1630633-supplement-mmc1.docx-9-Gene_Name
Caption: Transplant Community and arrested in an ice-cold cardioplegic solution upon excision from the donor (**Supplemental Table 1**)
Genes (29): TBX3, SMAD6, NKX2-5, IGFBP5, TENM4, TBX5, SHOX2, BMP2, SMAD9, WNT1, NOTCH3, SOX8, CPNE5, PITX2, SMAD1, BMP4, LBH, NODAL, BMP1, TBX20, SMOC2, ISL1, CSRP2, FGFR1, DLL1, REC114, NHERF2, VWF, TBX18
